Source: Rummagene, which extracts columns of genes from supplementary tables. Genes are given as human symbols even where the study used another organism, and not in the table's order.

Genes (876): ABCA3 ABCA7 ABCC2 ABCG1 ABHD17C ABL1 ACACB ACRBP ACSS1 ACTA1 ACTR3C ADA2 ADAMTS10 ADAMTS2 ADCY4 ADCY7 ADGRA2 ADHFE1 ADPRH AGO2 AGPAT5 AGTRAP AIF1L AIFM2 AIFM3 ALDH8A1 ALKAL2 ALOX15B AMT AMZ1 AMZ2 ANAPC16 ANKRD13C ANKRD27 AOPEP AP1G2 APCDD1 APOBR AQP1 ARAP3 AREG ARFGEF2 ARFIP1 ARHGAP27 ARHGAP31 ARHGAP44 ARHGEF10L ARHGEF11 ARHGEF40 ARIH1 ARMH2 ARPC5L ARPP19 ASB13 ASGR2 ATF7IP2 ATL1 ATP10D ATP13A3 ATP2A2 ATP6V0A1 ATP8B3 ATXN7L1 AZU1 B3GNT5 B4GALT1 BATF BBS4 BDH2 BIN2 BMAL2 BMI1 BMP8B BNC2 BOLA2 BOLA2-SMG1P6 BOLA2B BORCS5 BPI BRAF BRINP2 C10orf143 C11orf21 C17orf107 C19orf18 C1QTNF6 C1orf162 C2CD2 C4orf54 C5orf63 C8orf33 CA13 CABLES1 CACFD1 CACNA2D3 CALM3 CAMK1 CAMLG CAPG CARD14 CARMIL2 CASTOR1 CAT CATSPERG CBFA2T2 CCDC126 CCDC136 CCDC141 CCDC146 CCDC42 CCDC43 CCDC47 CCDC7 CCDC78 CCDC88B CCL23 CCN2 CCNC CCNJ CCNT1 CCR2 CD109 CD163 CD24 CD248 CD33 CD9 CD96 CDADC1 CDC27 CDC42BPG CDHR3 CDK17 CDKN2A CDO1 CDRT4 CDYL2 CEACAM4 CEBPZ CELF6 CEP104 CEP112 CEP152 CERS4 CFAP299 CFAP46 CFAP92 CFD CHCHD7 CHD1 CHMP2B CHST11 CIDEB CLDN12 CLEC10A CLEC6A CLIC3 CLSTN3 CMKLR1 CNIH1 CNN2 CNOT6L COL9A2 COMMD3-BMI1 COPS2 CPM CPNE8 CPPED1 CPQ CRB2 CREM CRIP3 CRMP1 CRY1 CRYBG1 CRYM CST3 CTC1 CTDSP1 CTNS CTSG CTSH CYBC1 DAPK2 DAPL1 DAPP1 DCHS2 DCUN1D5 DDI2 DDIT4L DDN DDR1 DDX20 DDX21 DDX60L DEF8 DENND1A DENND2A DENND2D DGKH DHX15 DHX40 DIRAS1 DIS3 DNAJB7 DNAJC5B DNMT3B DOCK1 DOCK6 DPEP1 DPEP2 DPF3 DPM1 DRC9 DUS4L DUSP16 DUSP22 ECM1 EDDM13 EEPD1 EFCC1 EFEMP2 EHD2 EIF2A EIF3E EIF3M EIF4E3 ELL3 ELMOD3 EMP1 ENDOD1 ENTPD7 ENTPD8 EOGT EPB41L4A ERMP1 ETF1 ETV6 FAM110C FAM149B1 FAM177B FAM76B FAM91A1 FBP1 FBXO11 FBXO46 FCER1G FEM1A FES FGD2 FGD6 FGF11 FGR FHOD3 FLOT1 FLOT2 FMO4 FMO5 FN1 FNIP1 FOSL2 FOXJ1 FOXK2 FPGT-TNNI3K FUBP1 FXR1 FZR1 GAB2 GAL3ST4 GALM GALNS GAPT GAS2L3 GATAD1 GBA2 GEN1 GGT1 GHRL GIMAP1 GINM1 GIPR GJA1 GLS GLUL GMEB2 GNA13 GNA15 GNAI1 GNAI2 GNGT2 GNL3 GOLGA3 GOLGA8M GOLGA8Q GOLIM4 GORASP1 GPR160 GPR176 GPR183 GPR35 GPR65 GPSM3 GPX7 GRINA GRIP1 GSAP GSE1 GSTM4 GTPBP4 GUF1 H6PD HAL HAUS6 HCK HELZ2 HHAT HMHB1 HOXA10 HOXA11 HOXA2 HOXA3 HOXA4 HOXA5 HOXA6 HOXA7 HOXA9 HPS1 HSD3B7 HSPA14 HSPA9 HSPD1 HTR7 IDNK IFITM2 IGFBP7 IGFLR1 IKZF2 IL12RB2 IL15RA IL21R IL27RA IL7 INPP1 IPO7 IRF5 IRX3 ISCU ITGA10 ITGAL ITGAM ITPRID2 JAKMIP1 JAML JDP2 JOSD1 KAT8 KAZALD1 KCNA5 KCNE1 KCNE3 KCNK12 KCNK17 KCNK6 KHDRBS3 KIAA0319L KIAA0930 KIAA1586 KIF26A KIF9 KLHL30 KLHL5 KLRC4 KLRF2 KRABD5 KRAS KYNU L3MBTL4 LAMP5 LAX1 LDAF1 LDB1 LDLRAD3 LGALS12 LGALS4 LGR5 LIN28B LINGO3 LMO4 LOC102723996 LOXL4 LPAR1 LPAR3 LPAR6 LPCAT2 LRFN3 LRMDA LRPPRC LRRC40 LRRC61 LRRC8B LRRN2 LTBP2 LYRM4 LYRM9 MAGEF1 MAIP1 MALT1 MAP2K1 MAP4K2 MAP4K3 MAP7 MAPK1IP1L MAPK8 MBD6 MCTP2 MEAK7 MED29 MEF2C MERTK METTL25B MFGE8 MGLL MIA MIOS MKLN1 MKNK1 MKNK2 MMEL1 MMP7 MN1 MNDA MOB3A MOSPD3 MPP7 MRPL32 MRPL44 MRPL47 MRPS22 MRTFA MS4A14 MS4A3 MS4A4A MS4A4E MS4A6A MTHFS MTSS2 MTUS2 MXRA7 MYH7B MYO10 MYO18B MYO1C MYO1F MYO1G MYO6 NAA25 NACA NADK2 NAIP NANP NBPF1 NBPF9 NCF2 NCS1 NDRG2 NEDD9 NFATC4 NFX1 NICN1 NISCH NMD3 NMRK1 NOL4L NOL7 NOXA1 NPAS2 NPM1 NPM2 NPRL2 NR1I2 NR2F6 NR4A2 NRBP2 NSFL1C NTN3 NTN5 NUDT16 NUP133 NUP155 NYNRIN OCEL1 OGG1 OLIG1 OPA1 ORAI3 OSTF1 P2RY2 PALM2AKAP2 PAQR3 PCBP4 PCDH12 PCOLCE PCTP PDE12 PDE2A PDE4B PDE6B PDE6G PDE7A PDE8B PDGFA PDGFC PDGFRB PDK2 PDLIM2 PECR PEG10 PENK PER2 PGAP1 PGBD5 PHACTR3 PHLDB2 PIAS2 PIAS3 PIGV PIK3R4 PLA2G15 PLAC8 PLB1 PLCB4 PLD3 PLEKHG2 PLEKHG5 PLPPR2 PLPPR3 PMPCB PNMA8A POLD4 POLR3F PON2 POPDC2 PPAT PPIL4 PPP1CB PPP1CC PPP1R13B PPP1R16B PPP1R21 PPP1R26 PPP1R27 PPP1R3G PPP1R9B PPP2R2B PPP2R5B PPP2R5C PPTC7 PRDM10 PRKACA PRKCB PRKCD PRKD2 PRKD3 PRPF4 PRSS12 PRX PRXL2B PSD4 PSEN2 PSMA3 PSMD6 PSME4 PTK6 PTP4A3 PTPN18 PTPRD PTPRN2 PTPRR PTRH2 PTX3 PURB PVRIG PWP2 PXYLP1 PYGL PYROXD2 QPCTL RAB27A RAB3D RAB44 RAB4B RAB8B RABGGTB RALB RALGAPA2 RALGPS1 RANBP2 RANBP3L RANBP9 RAPGEF1 RASSF4 RBM15 RBM17 RBM34 RBM38 RBMS3 RCAN1 RCN3 REL RER1 RGS6 RHBDF1 RHOBTB1 RHOU RIC8B RIOK3 RIPK3 RIPOR2 RLF RLN3 RMND5B RNASE2 RNASE3 RNASE6 RNF11 RNF167 RNF175 RNF207 RNPEP ROPN1L ROR1 RPL11 RPL12 RPL14 RPL23 RPL26 RPL4 RPL5 RPL6 RPL7 RPS12 RPS20 RPS23 RPS25 RPS6 RPS6KA1 RPS6KB1 RPS8 RPTOR RRAD RSL1D1 RTL10 RTN4IP1 RTN4R RUFY3 RUNX2 RXFP2 RXRA S100A11 S100A12 S100A8 S100PBP S1PR3 SACK1G SACS SAXO4 SBSPON SC5D SCAMP2 SCML4 SCN3A SDK2 SEC14L2 SELENOW SEMA3F SERAC1 SERPINB2 SERPINF2 SEZ6 SFPQ SFXN5 SGTA SH2B3 SH2D2A SH2D4A SH3BP4 SHB SHLD2 SHROOM1 SIAE SIGLEC7 SIRPA SIRPB1 SIRPB2 SIRT2 SKI SLA SLA2 SLAMF6 SLBP SLC15A2 SLC16A1 SLC16A9 SLC24A4 SLC25A32 SLC25A35 SLC25A42 SLC2A11 SLC30A4 SLC34A2 SLC35G2 SLC36A1 SLC38A11 SLC43A2 SLC44A1 SLC46A2 SLC46A3 SLC4A3 SLC50A1 SLC6A3 SLIT2 SMARCC2 SMC6 SMCHD1 SMOC1 SMPD3 SNAI3 SNAPC5 SNCB SNRPA1 SNRPE SNRPF SNTA1 SNX10 SNX15 SNX30 SNX5 SNX8 SOCS4 SOCS6 SORT1 SOX11 SPAG1 SPAG6 SPDYE18 SPHK1 SPINK2 SPNS2 SQOR SRRD SSBP3 ST20-MTHFS ST6GALNAC3 ST8SIA5 STAM STAR STAT2 STIM1 STK32C STK38 STK38L STRAP STRN4 STXBP5L STYK1 SUPT3H SYCP2 SYK SYNJ2 TADA3 TAF13 TAF1D TAF4B TARS3 TAX1BP3 TBC1D10A TBC1D16 TBC1D24 TBX21 TCEA2 TCL1B TCN2 TCTN1 TDRD7 TDRD9 TDRKH TEP1 TESMIN TEX52 TEX9 TFAP2C TGFA THNSL2 TIAM2 TIGD6 TIMM10B TIRAP TLCD5 TMEM119 TMEM126A TMEM169 TMEM170B TMEM214 TMEM216 TMEM229B TMEM33 TMEM50B TMEM8B TNFRSF14 TNFSF11 TNFSF12 TNFSF12-TNFSF13 TNFSF13 TNNI3K TNPO1 TOM1L2 TOMM20 TOX2 TP63 TPD52L2 TRIB2 TRIM46 TRIM69 TRMT10C TRMT11 TRMT61A TRPV1 TSHR TSPAN9 TTC28 TTC31 TYW3 UAP1 UBA6 UBE2B UPB1 USB1 USP14 USP36 USP43 USPL1 UTP11 VAMP8 VASP VAT1L VENTX VIPR1 VIPR2 VPS13D VPS37B VSIR WARS2 WBP1L WDFY1 WDR47 WRN ZBTB43 ZBTB7B ZCCHC4 ZDHHC14 ZFP69B ZNF223 ZNF233 ZNF284 ZNF318 ZNF333 ZNF385C ZNF503 ZNF652 ZNF69 ZNF816-ZNF321P ZNF836 ZNF846 ZNF862 ZSCAN18 ZUP1
Column: 41467_2022_32266_MOESM7_ESM.xlsx-Data4-Supplementary_Data_4_Differentially_expressed_genes_for_each_IC_of_infant_leukemia
Caption: our discovery cases. First, expression-based marker genes were identified for each cluster (Supplementary Data **4**)  Supplementary Data 4

Genes (860): ABCB8 ABCD2 ABLIM1 ABTB3 ACAD11 ACADVL ACAP3 ACTR3B ADA ADAM15 ADAM23 ADAMTS7 ADAT2 ADD2 ADGRB1 ADISSP ADM5 AGAP1 AGFG2 AGGF1 AGPAT4 AK1 AKR1C1 AKT1S1 ALDH9A1 ALKBH8 ANGPT1 ANXA2R APOBEC3B APOBEC3C APOBEC3G APOL6 ARF6 ARFGAP1 ARHGAP21 ARHGEF12 ARID1B ARMC12 AS3MT ASPHD1 ASPNAT ASRGL1 ASTE1 ATG9B ATL1 ATP2B4 ATP9A AUP1 B2M B3GALNT1 B3GNT2 BAALC BAIAP2L2 BDNF BEND5 BMI1 BMP3 BRAT1 BSPRY BTD BTLA BTNL9 C12orf75 C16orf54 C1QB C1S C21orf91 C22orf23 C3orf38 C5 C7orf57 CALM1 CAMK2B CAMK2G CAMK4 CAMTA2 CAND2 CAPG CAPN5 CAPN7 CASKIN1 CASP2 CASP7 CASZ1 CAT CATSPERQ CBX1 CCDC117 CCDC141 CCDC182 CCDC28A CCDC40 CCDC62 CCDC78 CCDC81 CCL17 CCL28 CCL4 CCL4L1 CCL4L2 CCN2 CCND3 CCP110 CCSAP CD59 CDC37 CDC42EP5 CDCA7 CDHR3 CDK2 CDK5RAP1 CDKN2AIP CDKN2C CDKN2D CENPH CEP135 CEP20 CERK CERKL CES1 CFAP157 CFAP20 CFAP92 CGGBP1 CHAC1 CHD1L CHEK1 CHI3L2 CHIC2 CHKA CHRNA3 CHRNB1 CHST15 CILK1 CLC CLEC17A CLEC2B CLEC2D CLEC4M CLMB CLMN CLUH CLYBL CMPK2 CMTM2 COL19A1 COL1A1 COMMD3-BMI1 CORO6 COX16 CPEB3 CPLX1 CPM CPNE7 CPNE8 CRIM1 CSGALNACT1 CSMD1 CSRP2 CSTF2T CTCF CTDSPL2 CTIF CTNNBIP1 CTSO CTU2 CYP2U1 CYTH3 DACH1 DACT1 DAGLB DAZAP2 DBR1 DCHS1 DCHS2 DCK DCLRE1B DDAH2 DDO DDX43 DDX56 DDX60 DEK DENND6A DERL1 DGAT1 DNAAF11 DNAJC11 DNAJC12 DNASE1L2 DNM1 DOCK1 DOCK10 DPEP1 DPP7 DRAXIN DTX4 DUS1L DVL1 DYNC1I1 DYNLL2 DYNLT5 E2F5 E4F1 EAF2 EFCC1 EGR2 EHD2 EIF2AK2 EIF4E3 EIF5A2 ELAC2 ELL3 ELOVL6 EMID1 EMP2 ENAH ENTPD6 ENTPD8 EPC2 EPHB3 EPS8 EPSTI1 ERLEC1 ERMP1 ERP29 ESRRA ETV7 EXTL3 F13A1 F2R FAAH FAAP24 FAM110C FAM111B FAM219A FAM221A FASTKD1 FBXL17 FBXL6 FBXO25 FCRL1 FHOD1 FHOD3 FILIP1L FKBP4 FLT1 FMNL3 FNBP1 FOXH1 FOXJ2 FPGT-TNNI3K FRMD4B FST FSTL3 FXYD2 FXYD6 FXYD6-FXYD2 GAB1 GALM GALNTL6 GARIN1A GBP4 GCLM GCOM1 GCSAM GGA1 GLDC GLYATL1B GNG2 GOLGA8M GOLGA8T GPR27 GPSM2 GRAMD4 GRIP1 GSN GUCY1A1 GUCY1B1 GUSB H1-10 H2AZ2 H3-3B H6PD HAGHL HDC HERC5 HERC6 HES6 HHAT HIVEP2 HMGN2 HMX2 HMX3 HNMT HOXA10 HOXA11 HOXA2 HOXA3 HOXA4 HOXA5 HOXA6 HOXA7 HOXA9 HOXB3 HPSE HSF5 HSPB6 HSPG2 HTR1F HTR7 HTRA3 HYI IDUA IFI44 IFI44L IFI6 IFIH1 IFIT1 IFIT2 IFIT3 IFIT5 IFITM1 IFITM2 IFT172 IFT25 IGFBP7 IKZF2 IL12RB2 IL6ST IL7 INPPL1 INSIG1 INSR IRF2 IRF2BPL IRF4 IRS1 ISOC1 ITGA4 JADE1 JADE2 JAKMIP1 JAKMIP2 KAT2A KCNA3 KCNA6 KCNH8 KHDRBS1 KIAA0040 KIF18A KIFC2 KLC3 KLHL17 KLRC3 KLRF2 KREMEN2 LBH LCN10 LDLRAD2 LEF1 LGR4 LGR5 LILRB2 LIN52 LIN54 LIN9 LITAF LMF2 LNPEP LONRF1 LPAR1 LPCAT1 LRFN2 LRIG1 LRMDA LRRC20 LRRC61 LRRCC1 LRSAM1 LTBP2 LYRM2 LZTR1 MAD2L2 MAGEF1 MAN1B1 MAN2C1 MAP3K12 MAPK11 MAPK12 MARCKS MAT2B MATCAP1 MBNL1 MCAM MCM3AP MCUB MEAF6 MED24 METAP1D MEX3C MFHAS1 MFSD6 MGAT5B MGST1 MICB MKNK1 MKRN3 MLST8 MME MMEL1 MMS19 MOB3B MORC2 MPP3 MPP7 MROH6 MRPS25 MSANTD3 MSANTD3-TMEFF1 MSI2 MSL2 MSRB3 MST1 MSTO1 MTA1 MTHFD1L MTPN MTUS1 MTUS2 MUC4 MVB12B MYBPC2 MYL12B MYO18B MYO19 MYO5C MYO6 MYO7A MYRIP MZT1 NCKAP5 NCLN NDE1 NDOR1 NECTIN1 NEDD1 NEMP2 NETO2 NEURL2 NEURL4 NFATC2 NFATC4 NFYB NGRN NHERF2 NISCH NKIRAS1 NMI NMUR1 NOP2 NOS2 NOS3 NPAT NPHP4 NPIPB11 NPR3 NPTX1 NR1D2 NRG3 NRXN2 NSMCE3 NT5DC1 NTN3 NUAK2 NUB1 NUCB2 NUDT6 NYNRIN OAF OARD1 OAS1 OAS3 OCIAD2 ONECUT2 OR7A5 ORMDL1 OSBPL8 OXCT1 P2RY11 P4HA2 PAIP2 PALLD PAM PAQR6 PAQR7 PARP16 PARP9 PATJ PBLD PBX3 PCDH10 PCED1A PCED1B PCGF6 PCSK5 PDE4DIP PDE6B PDE9A PDGFC PDLIM1 PEAK1 PELI3 PENK PFKP PGBD1 PGBD5 PGF PGM1 PHLDB2 PICK1 PID1 PIGC PIGX PIP4K2C PKD2L2 PLAG1 PLCB4 PLCL2 PLEKHA5 PLEKHG4B PLEKHG5 PMPCA PMS1 PNMA8A PNMA8B POGLUT3 POLR2C POLR2M POMT2 PPARG PPP1R12C PPP1R26 PPP1R27 PPP2R2B PPP2R5A PPP6R1 PRAME PRAP1 PRDX2 PREX1 PRICKLE4 PRIM1 PRKAG2 PRL PRR15 PRR5L PRSS12 PRXL2B PSIP1 PTDSS2 PTGER4 PTGES2 PTP4A2 PTPRD PTPRR PTPRS PTTG2 PVRIG QPRT RAB11A RAB11FIP4 RAB22A RAB32 RAB37 RAB8A RALGPS2 RASGRF2 RASGRP1 RASL10A RBBP5 RBL1 RBPMS2 RCAN3 RECK REEP3 REN RETREG2 REXO5 RFC5 RFTN1 RHBDF2 RHOBTB1 RHOT2 RMI2 RNASEH2B RNF152 RNF175 RNF19B RNF215 ROPN1L ROR1 RPA3 RPP30 RPRD2 RPS6KA2 RSAD2 RTP4 RUBCNL RUNX2 RUNX3 S1PR1 SAMD13 SAMD9 SAMD9L SAMTOR SARM1 SARS2 SBK1 SCAMP5 SCARA5 SCARB2 SCCPDH SDC2 SDK2 SEC22B SEC31B SEC61A2 SELENOM SELENOP SELENOT SELENOW SENP1 SEPTIN6 SERPINI2 SESTD1 SETX SFR1 SFRP5 SGIP1 SH3BP4 SH3BP5 SHANK3 SIN3A SIRAL2 SKA2 SLC16A8 SLC16A9 SLC17A9 SLC19A2 SLC25A30 SLC26A1 SLC26A11 SLC27A2 SLC30A4 SLC33A2 SLC34A2 SLC35D1 SLC44A1 SLC46A1 SLC49A3 SLC4A11 SLC67A2 SLC6A3 SLC75A1 SLC7A5 SLCO4A1 SLFN11 SLFN13 SLFN5 SMAD1 SMAD2 SMOC1 SNAPC4 SNCB SNRPN SNX10 SNX20 SNX24 SNX25 SORBS2 SOS2 SOX11 SPAG1 SPAG16 SPAG6 SPATA25 SPATC1L SPG7 SPIN1 SPINK2 SPSB1 SREBF1 SRGAP3 SSBP2 SSBP3 ST3GAL1 ST8SIA4 STAB1 STAG1 STAG3 STAMBPL1 STAR STARD3 STAT1 STK24 STK33 STK36 STMN1 STOX1 STX17 STXBP5L SUGP2 SUMO2 SUPT3H SUZ12 SVIP SYNE2 SYNGR1 SYNJ2BP-COX16 SYPL1 TAF1B TAF1C TAFA1 TARBP2 TCAF1 TCF12 TCF20 TDRD10 TERF2IP TESPA1 TFAP2C TFDP2 TGFA TGFB3 TGFBR2 THAP1 THAP3 THAP5 THBS3 TIFA TINF2 TJP2 TLCD5 TMED6 TMEFF1 TMEM100 TMEM116 TMEM150A TMEM161A TMEM175 TMEM184B TMEM217 TMEM273 TMEM44 TMEM63A TMEM88 TMF1 TMX4 TNFAIP8 TNFRSF10D TNFRSF11A TNFRSF13B TNFSF4 TNIK TNNI3K TNNT2 TNNT3 TOX2 TP53I3 TP63 TRAFD1 TRAPPC14 TRIM21 TRIM3 TRIM59 TRIM68 TRMU TRPM2 TRPS1 TSNARE1 TSNAXIP1 TSPAN2 TTC12 TTC21B TTC28 TTC39B TTC9 TTI2 TUBA1A TUBG2 TUBGCP6 TXNDC12 UACA UAP1L1 UCKL1 UGP2 ULK3 UNC119B UNC79 USP1 USP2 USP37 USP4 USP43 USP45 UTS2R VASH2 VAT1L VENTX VEZF1 VIPR2 VPREB1 VPS37C VPS4B VWCE WASF1 WDFY4 WDR27 WDR53 WDR76 WDR82 WDR86 WDR91 WFS1 WIZ WNT2B WSB2 XAF1 YPEL2 ZBTB16 ZBTB18 ZBTB46 ZBTB48 ZBTB8A ZDHHC8 ZFAND4 ZHX2 ZHX3 ZIK1 ZNF132 ZNF223 ZNF264 ZNF276 ZNF329 ZNF395 ZNF43 ZNF45 ZNF503 ZNF521 ZNF532 ZNF550 ZNF568 ZNF598 ZNF654 ZNF689 ZNF783 ZNF829 ZNF853 ZNG1F
Column: 41467_2022_32266_MOESM7_ESM.xlsx-Data4-Unnamed_4
Caption: our discovery cases. First, expression-based marker genes were identified for each cluster (Supplementary Data **4**)  Supplementary Data 4

Genes (826): AAK1 ABCA2 ABCA3 ABCB10 ABHD15 ABHD4 ABL1 ABTB1 ABTB2 ACAD8 ACOT11 ACRV1 ACSM1 ADAM19 ADAM23 ADAP1 ADCY7 ADGRB1 ADISSP AGBL2 AHCYL1 AHRR AK8 AKAP12 AKT1S1 ALKBH2 ALPL ANAPC16 ANKRD16 ANKRD18B ANKRD27 ANKRD33B ANKRD34A ANKS6 APLP2 APOC2 APOD APOLD1 ARC ARHGAP12 ARHGAP23 ARHGAP32 ARHGAP39 ARHGEF17 ARHGEF2 ARHGEF25 ARID1B ARID5B ARL2BP ARMC5 ARTN AS3MT ATL1 ATN1 ATP1A3 ATP2B4 AUH AZIN2 AZU1 B3GNT7 B4GALT1 B4GALT6 BAALC BATF BBC3 BCL2L10 BCL6 BEGAIN BEND4 BMP3 BMPR2 BNC2 BPI BRD3OS BRSK1 BTBD6 C17orf107 C17orf113 C19orf18 C19orf38 C1QTNF4 C1orf53 C1orf56 C22orf15 C2orf42 C3AR1 C4orf54 C5 CABLES1 CACNA2D2 CAMKV CAPN11 CAPN3 CAPN5 CARF CASP6 CASP8AP2 CASS4 CASTOR1 CASZ1 CAT CATSPERE CBS CBX8 CCDC102A CCDC136 CCDC15 CCDC42 CCDC7 CCDC74A CCDC74B CCDC81 CCNJ CCRL2 CCSAP CD244 CD2AP CD36 CD55 CD58 CD79A CD96 CDA CDC42EP2 CDCA7 CDH11 CDK8 CDK9 CDKN2A CDYL2 CEBPD CECR2 CELSR2 CEMIP2 CEP104 CERKL CERS4 CETP CFAP119 CFAP251 CFAP68 CFAP92 CHRNA3 CHRNB1 CHRNE CIB3 CIP2A CKM CLCN6 CLEC11A CLEC4A CLEC4C CLEC4D CLEC4E CLEC4M CLIC3 CLIP2 CLN8 CLPTM1L CLTCL1 COBLL1 COCH COL6A1 CPA3 CPEB2 CPNE7 CPNE8 CRPPA CRTAC1 CRYBG3 CRYM CSGALNACT1 CTBP2 CTIF CTNNBIP1 CTNS CTSA CTSF CTSL CTSZ CYB5D1 CYB5R2 CYSLTR2 DAD1 DAG1 DAGLB DAPK1 DARS1 DBN1 DCLRE1C DDAH2 DENND3 DENND4A DEPDC5 DES DESI1 DET1 DGAT1 DHCR7 DHRS9 DLGAP3 DMWD DNAAF4 DNAAF9 DNAJB11 DNAJC1 DNAJC5 DNMBP DNTT DOCK1 DOCK6 DOK2 DOK3 DOK4 DPEP1 DRC4 DRICH1 DUSP8 DYNLT5 DYSF EBF3 EEPD1 EFCAB5 EFCC1 EFEMP1 EHD2 EIF2AK3 EIF4E3 ELL3 EMC6 EMID1 EML4 ENAH ENG EPHB3 EPHB6 EPS8 ERGIC1 ERMP1 ETNK2 EVA1B EVI2A EXOC3L2 F11R F2RL3 F3 FAM117B FAM124B FAM168A FAM43A FAN1 FBXL16 FBXO31 FCER1G FCGR1A FCHO2 FEZ1 FFAR1 FGD4 FGD6 FGF18 FHOD3 FLNB FLT1 FN1 FNBP1L FOLR2 FPGS FPGT-TNNI3K FSCN2 FST FUOM FUT7 FZD8 GAB1 GALNT12 GASK1B GATA3 GBGT1 GCLM GDAP1 GEN1 GFI1B GIPC3 GLMP GLUL GNA11 GNAI1 GNAL GNG11 GNL3 GOLGA8Q GPR137B GPR146 GPR162 GPR176 GPR183 GPSM2 GPT2 GPX3 GPX7 GRAMD1B GRAMD4 GRB10 GRK5 GSDME GSE1 GUCY1B1 H6PD HACD1 HCAR2 HCAR3 HDAC11 HDAC9 HDGFL3 HEBP2 HELZ2 HGSNAT HILPDA HK3 HMGA1 HMGA2 HMHB1 HMX2 HMX3 HOMER1 HOXB3 HOXB4 HPF1 HS3ST4 HS6ST1 HSPA1A HSPA6 HYI IFITM2 IFT122 IFTAP IGF1R IGF2 IGF2BP1 IGFBP7 IL21R IL2RA IL4R IL6R INPP5J INS-IGF2 IQCE IRGM IRX1 IRX2 ISL2 ITGA4 ITGAV ITPKA ITPR1 ITPR3 JAG1 JAKMIP2 JAML JARID2 JAZF1 JHY JMJD7 JMJD7-PLA2G4B JMY JPT2 KANK3 KAT6B KBTBD8 KCNA5 KCNG2 KCNJ16 KCNK17 KCNN4 KDM6B KHDRBS3 KIF26A KLF9 KLHDC8B KLHL18 KLHL26 KLHL36 KPTN KRABD5 KRT72 L3MBTL4 LAMC1 LARGE2 LDLRAD2 LEF1 LGALS2 LGR4 LILRA4 LILRA6 LIMD2 LIN7B LINGO3 LOXHD1 LOXL2 LOXL4 LPAR6 LPCAT1 LRRC14B LRRC3 LRRC32 LRRCC1 LRSAM1 LST1 LTK LY9 MAGEF1 MAGI2 MAML2 MAN1A1 MAP1LC3A MAP2K3 MAPK7 MARS2 MATCAP1 MCOLN1 MDM2 ME1 MED12L METAP1D METRN MFAP2 MFAP3L MGAM MGAT4B MLF2 MLLT3 MMEL1 MMP14 MN1 MNT MOCS2 MOK MPDU1 MPEG1 MPPE1 MRPL21 MRRF MRTFA MS4A3 MS4A7 MSI2 MSR1 MSRB3 MT1X MTHFR MTMR11 MTMR12 MTOR MTSS2 MTURN MTUS2 MTX2 MXI1 MYB MYBPH MYH11 MYL11 MYO7A MYOZ3 MYRIP NADK NADK2 NBPF14 NBPF8 NCALD NEK3 NEMP2 NEURL2 NFKB2 NGFR NIPAL3 NME4 NMRK1 NMUR1 NOP53 NPL NPPA NR1I3 NR5A2 NRL NRM NRN1 NRXN2 NRXN3 NSMF NTMT1 NTPCR NTSR1 NUCB2 NUCKS1 NUDT6 NUDT7 OAF ODAD1 ONECUT2 OR6J1 OTULINL OVCH2 P2RX5 P2RY13 P2RY14 P2RY2 P3R3URF-PIK3R3 PACSIN1 PALM2AKAP2 PAM PARP16 PARP3 PAX5 PBLD PC PCBP3 PCCA PCDHGB2 PCF11 PDE4A PDE6G PDE8B PDGFC PDGFRB PDX1 PELI1 PGBD5 PHF7 PHKG2 PHYH PI4K2A PIGV PIGX PIK3R3 PIP5K1B PITX1 PKIB PLA2G4B PLAG1 PLBD2 PLCB4 PLD6 PLEKHF1 PLEKHG4B PLXND1 PNLDC1 POLH POU2AF3 PPARA PPFIBP2 PPP1CA PPP1R16B PPP1R27 PPP1R3G PPP2R2B PRG2 PRLR PROK2 PRR29 PRR5 PRR5-ARHGAP8 PRX PRXL2B PSD2 PSTPIP2 PTGDR2 PTGER2 PTK6 PTPRN2 PTPRO PTPRU PTRHD1 PWP2 PWWP2B PXDC1 PXYLP1 PYHIN1 PYROXD2 RAB30 RAB37 RAB3A RAB8A RAG1 RALGDS RANBP3L RAP1GAP RAP1GAP2 RAPGEF2 RAPGEF3 RAPGEFL1 RASAL1 RASGRP2 RBM24 RBSN RCAN1 RDH10 RELB REN RERE REXO5 RFX8 RGL4 RGS1 RGS10 RGS13 RGS9 RIOX2 RNF144B RNF175 RNF19B RNF207 ROCK2 ROPN1L RPL27A RPS12 RPS25 RPS6KA4 RPS6KL1 RTN2 RUSF1 RXFP1 S100A16 S100P S1PR2 SALL4 SAMSN1 SAP30L SARM1 SC5D SCAMP5 SDCBP SDHAF3 SEC61A2 SELENOW SEPTIN6 SERPINB2 SERPINE1 SESN3 SFRP5 SFXN4 SGMS1 SGSH SGTB SH2D4B SH3BP5 SH3PXD2A SHANK3 SHPK SHROOM3 SHTN1 SIAE SIDT1 SINHCAF SLC12A3 SLC15A3 SLC1A3 SLC22A11 SLC22A5 SLC23A1 SLC23A3 SLC25A12 SLC25A37 SLC25A4 SLC25A42 SLC26A11 SLC26A6 SLC2A14 SLC35A1 SLC35G1 SLC38A11 SLC43A2 SLC46A1 SLC48A1 SLC4A11 SLC5A10 SLC5A2 SLC7A7 SMAD2 SMAD3 SMAGP SMARCC2 SMC1B SMC6 SMIM24 SMOC1 SMTNL2 SNCB SNX24 SNX25 SNX5 SORBS3 SPACA9 SPATS2L SPIRE2 SPMIP7 SPN SPON2 SPTA1 SRGAP3 ST14 ST3GAL6 ST7 STAR STIM1 STK32C STK38 STX6 STYK1 SUPT3H SUPT7L SV2A SYCE1L SYNGR1 SYNPO TAF1B TARS3 TATDN3 TAX1BP3 TBC1D10A TBC1D16 TBC1D22B TBC1D24 TBC1D9 TBXA2R TCF4 TCF7L2 TCTA TDRD10 TET2 TET3 TGFA TGFB1I1 THBS3 THBS4 TJP2 TLE4 TLR6 TMED3 TMEM106A TMEM121 TMEM144 TMEM150B TMEM156 TMEM220 TMEM237 TMEM38B TMEM44 TMEM8B TMF1 TMTC2 TNFRSF10B TNFRSF18 TNFRSF21 TNFRSF4 TNNI2 TNNI3K TNRC18 TNRC6C TNS3 TOMM40L TP73 TPCN2 TPD52 TPD52L2 TPMT TPPP TPPP3 TRAF3IP2 TRAF4 TRIM72 TRIM73 TRIM74 TRIO TRPM4 TRPV1 TSNAXIP1 TSTD3P UBALD1 UBE2E3 USP2 USP31 USP43 USP45 VAT1L VENTX VPS26B VPS37B VPS37C WDR88 WFS1 WNT10B YPEL1 YTHDC2 ZAP70 ZBTB43 ZBTB46 ZCCHC14 ZFAND2B ZFAND6 ZFP69B ZMYND10 ZNF10 ZNF114 ZNF132 ZNF221 ZNF223 ZNF385C ZNF395 ZNF487 ZNF491 ZNF500 ZNF511 ZNF512B ZNF521 ZNF550 ZNF561 ZNF579 ZNF69 ZNF768 ZNF821 ZNF836 ZNF846 ZSCAN9 ZSWIM6
Column: 41467_2022_32266_MOESM7_ESM.xlsx-Data4-Unnamed_8
Caption: our discovery cases. First, expression-based marker genes were identified for each cluster (Supplementary Data **4**)  Supplementary Data 4

Genes (869): AAK1 ABCD2 ABHD15 ABHD4 ACACA ACAT1 ACER2 ACO1 ACP6 ACTA2 ACTN4 ACVR2B ADAM19 ADAM23 ADAMTS2 ADAMTS7 ADARB1 ADCY6 ADD1 ADGRB2 ADGRE2 ADISSP ADRA2C AFF1 AFF3 AFMID AGMAT AHNAK2 AIF1L AIG1 AKAP7 ALDH1A3 AMPD2 ANAPC7 ANKLE1 ANKLE2 ANKRD18B ANKRD28 ANKRD33B ANKRD42 ANKRD50 ANO9 APBB2 APOL6 APOLD1 AQP1 ARHGAP42 ARHGEF17 ARHGEF39 ARL4C ARRB1 ASIP ASPH ASPHD1 ATG7 ATOSA ATP1B3 AXIN2 B3GNT7 BAALC BACE1 BACH2 BANK1 BBS4 BBS5 BCAT1 BCL10 BEST3 BMF BMI1 BTBD3 BYSL C18orf32 C1GALT1 C1QTNF9B C2CD2 C2orf81 C3orf38 CA11 CACFD1 CACNA2D4 CACNB2 CACNB4 CAMK2B CAND2 CAP2 CAPN11 CARD11 CARD6 CARD9 CARMIL2 CASKIN1 CBX2 CCDC107 CCDC141 CCDC169 CCDC169-SOHLH2 CCDC171 CCDC40 CCDC6 CCDC69 CCNA1 CCNG2 CCR9 CCT5 CCT6A CD109 CD163 CD1C CD24 CD2AP CD34 CD82 CD93 CDC40 CDC42BPG CDH1 CDHR3 CDKN2A CDYL2 CECR2 CEMIP CEP120 CERCAM CFAP157 CFAP184 CFAP251 CFAP73 CGREF1 CHD1L CHD4 CHD5 CHID1 CHPF CHRNA3 CHRNB4 CHST15 CIB2 CLEC14A CLEC17A CLEC2B CLEC4A CLEC4C CLN6 CLTA CLUH CMBL CMPK2 CMTM2 CMTM8 CNR2 COA1 COA4 COL19A1 COL23A1 COL8A2 COMMD3 COMMD3-BMI1 COMT COQ4 CPNE2 CPZ CRADD CRB2 CSF2RB CSMD1 CSPG4 CTNNBL1 CTNND1 CTTNBP2NL CYB561 CYB5R4 CYBRD1 CYFIP2 CYP2U1 CYP51A1 DACT3 DAD1 DAG1 DCHS2 DDO DENND1B DENND2A DENND3 DEPDC5 DERL3 DHODH DHRS3 DHX32 DHX33 DIPK2A DLGAP3 DMWD DMXL1 DNAJB6 DNAJC11 DNAJC25 DNAJC5 DNMT3B DOCK1 DOK4 DPCD DRAM1 DSE DTNA DTWD2 DTX1 DTX3 DTX4 DUSP3 DYRK2 E2F2 E2F3 E2F5 EBF3 ECM2 EEF1AKMT3 EFCC1 EFTUD2 EGFL8 EGLN1 EHBP1L1 EHD4 EIF2AK4 EIF3B EIPR1 ENDOD1 ENDOG ENTPD8 EP400 EPHA3 EPHB4 EPS8L2 ESCO1 ESPNL ETAA1 ETV6 EVL EYA4 FAH FAM111B FAM177B FAM221A FAM234A FAM3C FAM86B1 FAR2 FARSA FASTKD1 FBXW9 FCHO2 FCRLA FERMT2 FERMT3 FGFBP3 FH FHIT FHL3 FLRT1 FLT4 FMC1 FN1 FNBP1L FNTB FOXL2NB FOXO1 FRMD4B FSCN1 FSTL3 FTCDNL1 FTSJ3 FUT8 FXN GABRR2 GADD45A GALK1 GALNT12 GALNT2 GALNT6 GARRE1 GAS1 GAS6 GATD3 GCAT GCSAM GDI2 GGT7 GIPR GJA1 GKAP1 GLCCI1 GLT8D1 GNAI1 GOLGA8B GOLIM4 GOLM2 GORASP1 GPATCH4 GPR160 GPR176 GPR63 GPSM1 GRAMD1B GRB10 GRWD1 GSDME GSPT1 HACD1 HAPLN4 HARS1 HDHD5 HDLBP HEG1 HERPUD1 HES6 HGF HHAT HHIP HLA-DMB HLA-DRA HMGA2 HOMER3 HOPX HPCAL1 HPDL HRK HS3ST4 HSPB6 HSPG2 HTR7 HTRA3 HYCC1 HYPK IFI27L2 IFITM10 IFRD2 IGF2BP2 IGF2BP3 IKBIP IKZF2 IL10 IL16 IL17RC IL18 IL1R2 IL1RAP IMPDH1 IMPDH2 INAFM2 INTS10 INTS13 IPMK IRAK2 IRAK3 IRF4 IRS1 IRX2 ISYNA1 ITGAE ITIH3 ITPRIPL2 ITSN1 IZUMO4 JAG1 JAKMIP1 JAM2 JCAD JDP2 KANK1 KAT2B KCNA3 KCNAB2 KCNH8 KCNMB4 KCTD15 KCTD3 KCTD6 KDELR1 KHDRBS2 KHK KIF17 KIF1B KIF21B KLF11 KLHL27 KLHL28 KLHL33 KREMEN1 L3MBTL3 LAMA5 LAMB2 LARP1 LATS2 LCN10 LCN6 LDHD LGALS12 LGR6 LHFPL6 LHPP LILRA4 LIPT2 LMBRD1 LMO4 LOC102724023 LRATD2 LRRC14B LRRC41 LRRFIP1 LRRFIP2 LSMEM2 LTBP2 MACIR MAGI3 MAP1S MAP3K1 MAP9 MAPK15 MARVELD1 MAT2A MBD5 MBNL1 MBNL2 MCAT MCUB MDM2 MED11 METAP1 MEX3C MGAT3 MGST2 MIDEAS MIS12 MLC1 MMACHC MMD MME MMP14 MMP17 MN1 MOK MPG MPPED2 MREG MRM1 MRPL33 MRPL45 MRPS18B MRPS2 MSANTD3 MSANTD3-TMEFF1 MSGN1 MSMO1 MTA3 MTAP MTCL1 MTERF1 MX1 MYC MYH10 MYL3 MYORG MYOZ3 MZB1 NADK2 NAT10 NAV2 NCOA2 NDUFAF2 NEURL2 NFATC2 NFATC4 NFE2 NFIC NGFR NHERF2 NIPSNAP3B NIT2 NLN NLRC3 NOC2L NOL4L NOP14 NPDC1 NPR1 NR1D2 NR5A2 NRG3 NRN1 NRSN2 NSG1 NSMCE3 NT5DC2 NT5E NUAK2 NUDT5 NXNL1 NYNRIN OCA2 OCIAD2 OPRK1 OR7A5 ORAI1 ORMDL3 P2RX5 P4HA2 PALM PAN3 PARD6B PARVB PATJ PBXIP1 PCDH9 PCED1B PDCD5 PDE8A PDGFC PDGFRB PDP1 PDX1 PDZD7 PELI2 PES1 PFKM PFKP PGAP1 PGBD3 PGGT1B PGM2 PHACTR1 PHC3 PHLDB1 PHLDB2 PIM1 PITPNM2 PITX1 PKIB PLCD3 PLCH2 PLD4 PLEKHF2 PLEKHG4B PLIN3 PLPP3 PLTP PLXNB2 PM20D1 PMPCA PNMT PNRC1 POLR2F POLR3G PON2 PPM1F PPM1H PPM1J PPP1R13B PPP1R14A PPP1R27 PPP1R3G PPT2 PRDM15 PRKCG PROM1 PSD2 PSMB5 PSMD9 PSMG1 PTCH1 PTCRA PTGDR2 PTGER2 PTH1R PTPN3 PTPRD PURA PUS1 PUS7 PWWP2B PYGM PYHIN1 QPCTL QRSL1 RAB11FIP4 RAB13 RAB23 RAB34 RAB3IP RABEPK RAD23A RANBP3L RAP2A RASGRP1 RBFA RBKS RBSN RCBTB2 RCN1 RETN RGMB RGS2 RHBDD1 RHBDF1 RHOH RILP RILPL2 RIMS3 RLN3 RNASE1 RNF130 RNF24 RNF41 RNF43 RNFT2 ROBO1 ROR1 RPL39L RPP25L RPP40 RPRML RPUSD4 RRP1 RRP12 RRS1 RSPH3 RTN4RL2 RUBCNL RUNX1 RUSC2 S100A1 S100A16 SAMD15 SBK1 SBSPON SCAI SCARA5 SCARF1 SCMH1 SCML4 SCN3A SCRG1 SEMA4F SEPTIN1 SERP2 SERPINB1 SERPINF1 SERPINI1 SFRP5 SFXN3 SFXN4 SGMS1 SH3BP2 SH3BP4 SHANK3 SHF SHOC2 SIGLEC6 SKOR1 SLAMF6 SLC16A14 SLC16A9 SLC17A9 SLC19A1 SLC1A3 SLC22A16 SLC25A19 SLC25A4 SLC27A1 SLC27A3 SLC2A5 SLC35D4 SLC38A12 SLC43A1 SLC4A3 SLC75A1 SLFN13 SLIT2 SLITRK5 SMAD7 SMOC1 SNCB SNN SNX25 SNX32 SNX33 SNX8 SORCS2 SORD SOX13 SOX8 SP4 SP9 SPAG1 SPARC SPART SPATA24 SPDYE18 SPIRE1 SPN SPRING1 SPSB4 SRD5A3 SRPK1 SSBP3 SSBP4 SSC4D ST3GAL5 ST6GALNAC2 STAMBPL1 STAR STARD13 STIM2 STOM STXBP5L SULT1A1 SULT1C4 SYNGR1 SYNJ2 SYVN1 TADA1 TADA2B TATDN3 TBC1D10B TBC1D14 TBC1D8 TCF20 TCF3 TCF4 TCL1B TDRD10 TDRKH TEAD4 TESC TEX9 TFB1M TGFA TGFBR2 THSD7A TIFA TIGD3 TIMM13 TLCD5 TLE1 TLR9 TMCC1 TMEFF1 TMEM100 TMEM101 TMEM119 TMEM121B TMEM131L TMEM150B TMEM184B TMEM209 TMEM221 TMEM243 TMEM263 TMEM53 TMEM69 TNFAIP8 TNFRSF13B TNFRSF21 TNNT3 TNS1 TP53INP1 TP63 TPBG TPD52L2 TPPP3 TPST1 TRAF3IP2 TRAM1 TRIM22 TRIM36 TRIM47 TRIM72 TRIQK TRPS1 TRUB2 TTC12 TTC16 TTC21A TTC23 TTC39A TTC8 TTC9 TTLL12 TTN TUBA8 TUBB2B TUBB4A TUFM TXLNB UACA UBE2J1 UCMA UGCG UGT3A2 UMODL1 UNC119 UNC13B UPB1 USP2 USP28 USP54 UVRAG VDR VENTX VIPR2 VKORC1 VOPP1 VRK2 VSIG10 VWCE WASF1 WBP4 WDFY3 WDR31 WDR4 WDR46 WIPI1 ZAP70 ZBTB10 ZBTB14 ZBTB18 ZBTB2 ZBTB21 ZBTB38 ZBTB41 ZC3HAV1L ZCCHC2 ZDHHC1 ZDHHC17 ZDHHC19 ZDHHC23 ZFHX3 ZHX3 ZIK1 ZNF101 ZNF138 ZNF155 ZNF256 ZNF273 ZNF282 ZNF287 ZNF296 ZNF329 ZNF354C ZNF423 ZNF484 ZNF496 ZNF507 ZNF518B ZNF527 ZNF568 ZNF569 ZNF608 ZNF627 ZNF652 ZNF675 ZNF721 ZNF74 ZNF771 ZNF805 ZNF823 ZNF829 ZNF853 ZNRF1 ZP3
Column: 41467_2022_32266_MOESM7_ESM.xlsx-Data4-Unnamed_12
Caption: our discovery cases. First, expression-based marker genes were identified for each cluster (Supplementary Data **4**)  Supplementary Data 4

Paper: PMC9427775 (part 1 of 2)
